Paper: PMC12887629
Gene lists read by software from the paper's tables and supplementary files (Rummagene). Names were converted to human gene symbols, whatever the organism studied; row order is not kept.

Column: ANIE-65-e8101956-s001.pdf-75-Atom
Genes (12): BBS9, C12orf57, C2, C3, C4A, C5, C6, C7, C9, PLAC8, SUPT20H, TBL1XR1

Column: ANIE-65-e8101956-s001.pdf-75-Atom_2; ANIE-65-e8101956-s001.pdf-80-Atom_2; ANIE-65-e8101956-s001.pdf-94-Atom_2
Genes (11): BBS9, C12orf57, C2, C3, C4A, C5, C6, C7, C9, PLAC8, SUPT20H

Column: ANIE-65-e8101956-s001.pdf-80-Atom
Genes (10): BBS9, C12orf57, C2, C3, C4A, C5, C6, C7, C9, PLAC8

Column: ANIE-65-e8101956-s001.pdf-80-Atom_1
Genes (8): C12orf57, C3, C4A, C6, C7, C9, PLAC8, SUPT20H

Column: ANIE-65-e8101956-s001.pdf-91-Atom
Genes (18): ATP5PF, BBS9, C12orf57, C3, C4A, C5, C6, C9, F10, F11, F12, F2, F3, F5, F7, F8, F9, SUPT20H

Column: ANIE-65-e8101956-s001.pdf-94-Atom
Genes (10): C12orf57, C2, C3, C4A, C5, C6, C7, C9, PLAC8, SUPT20H

Column: ANIE-65-e8101956-s001.pdf-94-Atom_3
Genes (13): BBS9, C2, C3, C4A, C5, C6, C7, C9, F10, F11, F12, PLAC8, SUPT20H
